Source: Rummagene, which extracts columns of genes from supplementary tables. Genes are given as human symbols even where the study used another organism, and not in the table's order.

Genes (242): ACBD5, ACOT1, ACTC1, ADAD1, ADAMTS12, ADAR, ADARB2, ADCY9, AKIP1, ANKRD11, ANKRD55, AP2A2, ARHGEF10, ARMH4, ARRB1, ATP5MC1, B2M, BAG2, BAIAP2L1, BCAR1, BCL7A, BET1, BICD1, CACNA1G, CACNG2, CAMK2B, CAV3, CBX1, CCDC3, CCK, CCL25, CCNF, CDH4, CEP41, CHI3L2, CIAO3, CNTROB, COL21A1, COL23A1, COL27A1, COL5A1, COPA, CPNE7, CREB3L3, CRIM1, CUEDC1, CUZD1, CYP4V2, DAZL, DCHS2, DDAH1, DECR2, DEFB121, DENND2B, DENND3, DHTKD1, DIP2C, DLG4, DNAH9, DNAJC17, DOCK1, DOK6, DPH7, DPM2, DPYSL3, DRC4, DTX3L, DUSP22, DYNC2I1, EFHB, EGF, ENPP7, EPHA5, EPSTI1, ESRRG, ETS2, FAM53B, FCN1, FGFR2, FKBP5, FN3K, FREM2, FZD1, GABRB3, GABRG2, GATA4, GDNF, GFM2, GNMT, GUF1, HEATR4, HERC3, HLA-DPB1, HLA-DQB2, HNRNPUL1, HSPG2, IFI44L, IFIT3, IFITM1, IFT140, INSL6, ITGA9, JAM2, KIAA0319, KLHL6, LHX8, LIMA1, LIMD1, LMO3, LRP2, LRRC9, MAP4, MAPK8IP3, MARCHF1, MEGF8, MELTF, MGST3, MICAL3, MKKS, MMADHC, MTCL3, MX1, MYO18B, NADSYN1, NAP1L5, NCOA7, NDNF, NDRG4, NFYA, NGF, NKX2-4, NLRC5, NOL10, NPAS3, NPSR1, NRIP1, NRXN3, NSA2, NSMCE2, P2RX7, PACSIN1, PAPOLB, PARP9, PCDHB12, PCDHB6, PCDHGA1, PCDHGA2, PCDHGA3, PCDHGA4, PCDHGA5, PCDHGA6, PCDHGA7, PCDHGA8, PCDHGB1, PCDHGB2, PCDHGB3, PCDHGB4, PCDHGB5, PCNT, PDE6B, PDE7A, PDGFD, PDGFRA, PGM1, PIEZO2, PIGN, PIWIL1, PLS1, POU6F1, PPFIA1, PPP4R2, PRKAR1B, PTPRN2, QTGAL, RABGAP1L, RADIL, RAPGEFL1, RARG, RBMXL2, RGS6, RHPN1, RIMS1, RIPOR2, RNF8, RPS14, RPTOR, RPUSD2, RSAD2, RWDD4, RYR2, SCMH1, SERPINB6, SFT2D1, SHANK2, SHCBP1L, SLC15A4, SLC27A1, SLC39A2, SLC39A4, SLC6A12, SLC6A18, SLX4IP, SMPD3, SMTNL2, SNTB1, SNTG2, SPECC1, SPEN, STK32B, SVOPL, TACC1, TACC2, TBC1D22A, TBCD, TERF2, TGFBRAP1, THBS3, THBS4, THSD7A, TMEM151B, TMEM63B, TNRC6C, TNXB, TOGARAM1, TPD52, TRAM2, TRAPPC1, TRAPPC11, TRIM31, TTC23, TTLL10, USP35, VAV2, WDR33, WDR88, XKR5, ZBTB48, ZCCHC14, ZFHX3, ZFYVE19, ZNF148, ZNF8
Column: annrheumdis-2022-222370supp008.xlsx-B_cells-Unnamed_3; annrheumdis-2022-222370supp008.xlsx-B_cells-Unnamed_5

Genes (207): ACBD5, ACTC1, ADAD1, ADAMTS12, ADAR, ADARB2, ADCY9, ANKRD11, ANKRD55, AP2A2, ARHGEF10, ARMH4, ARRB1, ATP5MC1, B2M, BAG2, BAIAP2L1, BCAR1, BCL7A, BET1, BICD1, CACNA1G, CACNG2, CAMK2B, CAV3, CBX1, CCDC3, CCK, CCL25, CCNF, CDH4, CEP41, CHI3L2, CIAO3, COL21A1, COL23A1, COL27A1, COL5A1, COPA, CPNE7, CREB3L3, CRIM1, CUEDC1, CUZD1, CYP4V2, DAZL, DCHS2, DDAH1, DECR2, DEFB121, DENND3, DHTKD1, DIP2C, DLG4, DNAH9, DOCK1, DOK6, DPH7, DPM2, DPYSL3, DRC4, DUSP22, DYNC2I1, EFHB, EGF, ENPP7, EPHA5, EPSTI1, ESRRG, ETS2, FAM53B, FCN1, FGFR2, FN3K, FREM2, FZD1, GABRB3, GABRG2, GATA4, GDNF, GNMT, GUF1, HLA-DPB1, HLA-DQB2, HNRNPUL1, HSPG2, IFI44L, IFIT3, IFITM1, IFT140, INSL6, ITGA9, JAM2, KIAA0319, KLHL6, LHX8, LIMA1, LIMD1, LMO3, LRP2, LRRC9, MAP4, MAPK8IP3, MARCHF1, MEGF8, MELTF, MGST3, MICAL3, MKKS, MMADHC, MTCL3, MX1, MYO18B, NADSYN1, NCOA7, NDNF, NDRG4, NFYA, NGF, NKX2-4, NLRC5, NOL10, NPAS3, NPSR1, NRIP1, NRXN3, NSMCE2, P2RX7, PACSIN1, PCDHB12, PCDHB6, PCNT, PDE6B, PDE7A, PDGFD, PDGFRA, PGM1, PIEZO2, PIGN, PIWIL1, PLS1, POU6F1, PPFIA1, PPP4R2, PRKAR1B, PTPRN2, QTGAL, RABGAP1L, RAPGEFL1, RARG, RBMXL2, RGS6, RHPN1, RIMS1, RIPOR2, RNF8, RPS14, RPTOR, RPUSD2, RSAD2, RYR2, SCMH1, SERPINB6, SFT2D1, SHANK2, SHCBP1L, SLC15A4, SLC27A1, SLC39A4, SLC6A18, SLX4IP, SMPD3, SMTNL2, SNTB1, SNTG2, SPECC1, SPEN, STK32B, SVOPL, TACC1, TACC2, TBC1D22A, TBCD, TERF2, TGFBRAP1, THBS3, THBS4, THSD7A, TMEM151B, TMEM63B, TNRC6C, TNXB, TOGARAM1, TPD52, TRIM31, TTC23, TTLL10, USP35, VAV2, WDR33, WDR88, XKR5, ZBTB48, ZCCHC14, ZFHX3, ZNF148, ZNF8
Column: annrheumdis-2022-222370supp008.xlsx-B_cells-Unnamed_7

Genes (121): ACTC1, ADAMTS12, ADARB2, ADCY9, ANKRD55, AP2A2, ARHGEF10, ARMH4, B2M, BAIAP2L1, BET1, CACNG2, CCDC3, CCK, CCL25, CCNF, CIAO3, COL21A1, COL23A1, COL27A1, CRIM1, CUEDC1, CUZD1, CYP4V2, DDAH1, DECR2, DEFB121, DENND3, DHTKD1, DIP2C, DOCK1, DOK6, DPH7, DPM2, DPYSL3, DUSP22, EFHB, EGF, ENPP7, ESRRG, ETS2, FAM53B, FCN1, FN3K, FREM2, GATA4, GNMT, GUF1, HLA-DPB1, HLA-DQB2, IFI44L, IFITM1, IFT140, INSL6, ITGA9, JAM2, KLHL6, LHX8, LIMD1, LMO3, LRP2, LRRC9, MARCHF1, MEGF8, MGST3, MMADHC, MTCL3, MYO18B, NADSYN1, NDNF, NGF, NKX2-4, NLRC5, NOL10, NRIP1, NSMCE2, PCDHB12, PCDHB6, PCNT, PDE7A, PDGFRA, PGM1, PIEZO2, PIWIL1, PLS1, PPP4R2, QTGAL, RARG, RBMXL2, RHPN1, RIMS1, RIPOR2, RSAD2, RYR2, SCMH1, SERPINB6, SFT2D1, SHCBP1L, SLC15A4, SLC27A1, SLC6A18, SLX4IP, SMPD3, SNTB1, SNTG2, STK32B, TACC1, TBCD, TERF2, THBS4, THSD7A, TMEM151B, TMEM63B, TNXB, TRIM31, USP35, WDR88, XKR5, ZCCHC14, ZNF148, ZNF8
Column: annrheumdis-2022-222370supp008.xlsx-B_cells-Unnamed_14

Genes (271): ABCA8, ABCB5, ABCC8, ABO, ABR, ABRAXAS2, ACAD9, ACTN1, ADAM7, ADAP1, ADARB2, ADCYAP1, ADGRA1, AFAP1, AGMO, AK2, AKAP13, ANGPT1, ANKS1B, AP2M1, AQP12B, ARHGEF19, ARHGEF28, ARID1B, ARPP19, ATP13A4, ATP5MC1, ATRNL1, BAHCC1, BCKDHA, BCL2L1, BCL2L14, BIK, BORCS5, BTNL2, C1orf52, CACNG3, CAMK1D, CAPG, CASP9, CCNDBP1, CD200R1, CDH4, CDK17, CDKL3, CEP112, CERK, CHL1, CHLSN, CHORDC1, CIART, CLCNKA, CNDP2, CNTN1, COG5, COL24A1, COL25A1, CRMP1, CTNNAL1, CTSC, CTSH, CWF19L2, CYP2E1, DCTD, DDO, DIP2A, DNAH9, DNM3, DOCK1, DYDC1, EDARADD, EIPR1, ELAPOR1, EPS8L1, EPSTI1, EXO1, EXOSC9, FAM20C, FAM24B, FAM8A1, FASTKD3, FAXC, FGFR2, FMN1, FYN, GALNT2, GBF1, GCNT2, GFI1, GFPT2, GFRA1, GJA9, GNG12, GON4L, GPHA2, GPM6A, HDAC4, HERPUD1, HINT3, IFI44L, IGF2R, IGFBP5, IL12RB2, IMMP2L, ITGA6, ITGA9, JPH3, KANK1, KCNAB3, KCND2, KCNQ1, KCNT1, KIF24, KIR2DL1, KLF3, KRT27, KYNU, LAYN, LINGO3, LRCH1, LRRC27, LRRN3, MAP1B, MAP3K13, MAP6D1, MAPT, MARF1, MAST4, MBNL2, MDGA1, MED16, MMAA, MOCOS, MPPED2, MSH5, MTRR, MTUS2, MX1, MYCBP, MYO1D, MYPN, MYT1, MYT1L, NAAA, NF2, NFATC2, NFKB2, NINJ2, NLRP1, NMU, OAS2, OR5B2, OR7D4, P2RX7, PACSIN1, PALD1, PCDH7, PCDHGA1, PCDHGA2, PCDHGA3, PCDHGA4, PCDHGB1, PCDHGB2, PDE2A, PDK1, PDLIM3, PDS5B, PFKFB3, PIEZO1, PIK3R4, PJVK, PLPP4, PLXNA2, PNPLA8, PPP1R11, PPP2R2A, PRDM2, PRKACB, PRKCZ, PRKRA, PRTFDC1, PTP4A2, PTPRN2, RALGAPA2, RAP1GAP, RBM17, RBMS1, RBMS3, RBMXL2, RGS12, RIN3, RPH3AL, RPS6KA2, RTKN2, RUFY4, SAMD11, SCAF1, SCAPER, SEC62, SEMA3C, SEMA4D, SERINC5, SETD5, SGSM3, SLC12A7, SLC31A1, SLC35A3, SLC6A19, SLC6A5, SLC9A9, SMOC2, SNRPE, SNRPN, SNTB1, SNTG1, SP100, SP140, SPATS2, SPON1, SPRED2, ST6GALNAC6, STAMBPL1, STAT1, STEAP2, STIMATE, SWT1, SYBU, TACC1, TACSTD2, TAPBP, TCERG1L, TECPR2, TENM4, THSD7A, THUMPD2, TIAL1, TLE5, TMEM131, TMEM243, TMTC2, TNC, TNFRSF6B, TNXB, TRIM55, TRIOBP, TRPC4, TSBP1, TTC17, UBASH3A, UBE2J2, UNC5C, USP18, VAV3, VWA2, VWDE, WDR27, WDR74, WNT16, YBEY, ZBTB18, ZCCHC14, ZDHHC13, ZFPM2, ZFYVE9, ZNF365, ZNF438, ZNF521, ZNF562, ZNF681, ZNF83, ZSWIM4
Column: annrheumdis-2022-222370supp008.xlsx-T_cells-Unnamed_3; annrheumdis-2022-222370supp008.xlsx-T_cells-Unnamed_5

Genes (255): ABCA8, ABCB5, ABCC8, ABO, ABR, ABRAXAS2, ACAD9, ACTN1, ADAP1, ADARB2, ADCYAP1, ADGRA1, AFAP1, AGMO, AK2, AKAP13, ANGPT1, ANKS1B, AP2M1, AQP12B, ARHGEF19, ARHGEF28, ARID1B, ARPP19, ATP13A4, ATP5MC1, ATRNL1, BAHCC1, BCKDHA, BCL2L1, BCL2L14, BIK, BORCS5, BTNL2, C1orf52, CACNG3, CAMK1D, CAPG, CASP9, CCNDBP1, CD200R1, CDH4, CDK17, CDKL3, CEP112, CERK, CHL1, CHLSN, CHORDC1, CIART, CLCNKA, CNDP2, CNTN1, COG5, COL24A1, COL25A1, CRMP1, CTNNAL1, CTSC, CTSH, CWF19L2, CYP2E1, DCTD, DDO, DIP2A, DNAH9, DNM3, DOCK1, DYDC1, EDARADD, EIPR1, ELAPOR1, EPS8L1, EPSTI1, EXO1, EXOSC9, FAM20C, FAM8A1, FAXC, FGFR2, FMN1, FYN, GALNT2, GBF1, GCNT2, GFI1, GFPT2, GFRA1, GNG12, GON4L, GPHA2, GPM6A, HDAC4, HERPUD1, HINT3, IFI44L, IGF2R, IGFBP5, IL12RB2, ITGA6, ITGA9, JPH3, KANK1, KCNAB3, KCND2, KCNQ1, KCNT1, KIF24, KIR2DL1, KLF3, KRT27, KYNU, LAYN, LINGO3, LRCH1, LRRC27, MAP1B, MAP3K13, MAP6D1, MAPT, MARF1, MAST4, MBNL2, MDGA1, MED16, MMAA, MOCOS, MPPED2, MSH5, MTRR, MTUS2, MX1, MYO1D, MYPN, MYT1, MYT1L, NAAA, NF2, NFATC2, NFKB2, NINJ2, NLRP1, NMU, OAS2, OR5B2, OR7D4, P2RX7, PACSIN1, PALD1, PCDH7, PDE2A, PDK1, PDLIM3, PDS5B, PFKFB3, PIEZO1, PIK3R4, PLPP4, PLXNA2, PNPLA8, PPP1R11, PPP2R2A, PRDM2, PRKACB, PRKCZ, PRTFDC1, PTP4A2, PTPRN2, RALGAPA2, RAP1GAP, RBM17, RBMS1, RBMS3, RBMXL2, RGS12, RIN3, RPH3AL, RPS6KA2, RTKN2, RUFY4, SAMD11, SCAF1, SCAPER, SEC62, SEMA3C, SEMA4D, SERINC5, SETD5, SGSM3, SLC12A7, SLC31A1, SLC35A3, SLC6A19, SLC6A5, SLC9A9, SMOC2, SNRPE, SNRPN, SNTB1, SNTG1, SP100, SP140, SPATS2, SPON1, SPRED2, ST6GALNAC6, STAMBPL1, STAT1, STIMATE, SWT1, SYBU, TACC1, TACSTD2, TAPBP, TCERG1L, TECPR2, TENM4, THSD7A, THUMPD2, TIAL1, TLE5, TMEM131, TMEM243, TMTC2, TNC, TNFRSF6B, TNXB, TRIM55, TRIOBP, TRPC4, TSBP1, TTC17, UBASH3A, UBE2J2, UNC5C, USP18, VAV3, VWA2, VWDE, WDR27, WDR74, WNT16, YBEY, ZBTB18, ZCCHC14, ZDHHC13, ZFPM2, ZFYVE9, ZNF365, ZNF438, ZNF521, ZNF562, ZNF681, ZNF83, ZSWIM4
Column: annrheumdis-2022-222370supp008.xlsx-T_cells-Unnamed_7

Genes (38): ARSA, CAMKK2, CLEC12A, CLEC2D, D2HGDH, EPSTI1, GABBR1, GZMH, HLA-DRB1, HNRNPL, IFI44, IFI44L, IFIT1, IFIT3, IFITM1, IFITM3, IP6K2, IRF7, ISG15, KCTD10, LGALS9B, LIMS2, LYZ, MCOLN2, MOB4, MT2A, MX1, MX2, NMI, NPHP3, OAS1, PARP9, POLR2J2, RAB6A, RPS2, RSAD2, SPRY1, XAF1
Column: annrheumdis-2022-222370supp009.xlsx-B_cells-Unnamed_5

Genes (57): AMFR, BCL2, C11orf58, CD14, CD248, CD68, CD86, CPVL, CST3, CX3CR1, DBP, DUSP6, EMC6, EPSTI1, FCER1A, FCER1G, FCN1, FGR, HBA2, HLA-DQA1, HLA-DRB4, IFI44, IFI44L, IFIT1, IFIT2, IFIT3, IRF7, IRF8, ISG15, JUN, KISS1R, LAMP3, LRRN3, MAFB, MEI1, MS4A6A, MS4A7, MX1, N4BP2, NCR3, OAS1, OASL, ORMDL1, PARP9, PLBD1, PMAIP1, RGS1, RSAD2, SERPINA1, SETD9, SIRAL2, SMN1, SP1, TGFBI, TMEM128, VAPA, XAF1
Column: annrheumdis-2022-222370supp009.xlsx-T_cells-Unnamed_5

Genes (20): ARID3A, CTCF, EP300, ETS1, EZH2, FOXL1, GATA2, GATA3, HNF1A, HOXA5, JUN, NFATC2, NHLH1, NKX3-1, SPI1, SRF, WRNIP1, YY1, ZNF263, ZNF354C
Column: annrheumdis-2022-222370supp012.xls-Sheet1-Unnamed_3

Genes (14): BCL2, EPSTI1, IFIT3, ISG15, KANK1, LRRN3, MAP6D1, MED16, MX1, OAS1, SETD9, SP100, STAT1, XAF1
Column: annrheumdis-2022-222370supp011.xlsx-T_cells-Unnamed_1

Genes (21): ATP5MC1, CHI3L2, DUSP22, EPSTI1, GABBR1, HLA-DPB1, HLA-DRB1, IFI44L, IFIT3, IFITM1, IFITM3, IRF7, LIMS2, MX1, MX2, OAS1, PARP9, RPS14, RSAD2, TRAPPC1, XAF1
Column: annrheumdis-2022-222370supp011.xlsx-B_cells-Unnamed_1

Paper: PMC9380486
